Source: Rummagene, which extracts columns of genes from supplementary tables. Genes are given as human symbols even where the study used another organism, and not in the table's order.

Genes (6): MAOA ADH1B PCK1 TAT AOC3 ADH1C
Column: 12967_2024_Article_5843.nxml-Table_3-Gene

Paper: PMC11552364
